Source: Rummagene, which extracts columns of genes from supplementary tables. Genes are given as human symbols even where the study used another organism, and not in the table's order.

Genes (136): ALKBH1 ALKBH2 ALKBH3 ALKBH4 ALKBH5 ALKBH6 ALKBH7 ALKBH8 ASH2L ASPH BBOX1 CARM1 CASR CBX1 CBX3 CBX5 DIMT1 DNMT1 DNMT3A DNMT3B DNMT3L DOT1L EGLN1 EGLN2 EGLN3 EHMT1 EHMT2 EZH1 EZH2 FTO HDAC1 HDAC10 HDAC11 HDAC2 HDAC3 HDAC4 HDAC5 HDAC6 HDAC7 HDAC8 HDAC9 HIF1AN HNMT HR HSPBAP1 JARID2 JMJD1C JMJD4 JMJD6 JMJD7 JMJD8 KDM2A KDM2B KDM5A KDM5B KDM5C KDM5D KDM7A KDM8 KMT2A KMT2C KMT2E KMT5A KMT5B MECOM METTL2A NSD1 NSD2 NSD3 OGFOD1 P3H1 P3H2 P3H3 P4HTM PADI4 PCGF5 PHF2 PHF8 PHYH PHYHD1 PLA2G4A PLOD1 PLOD2 PLOD3 PRDM1 PRDM10 PRDM11 PRDM12 PRDM13 PRDM14 PRDM15 PRDM16 PRDM2 PRDM4 PRDM5 PRDM6 PRDM7 PRDM8 PRDM9 PRMT1 PRMT2 PRMT3 PRMT5 PRMT6 PRMT7 PRMT8 RIOX1 RIOX2 SETD1A SETD1B SETD2 SETD6 SETD7 SETDB1 SETDB2 SETMAR SIRT1 SIRT2 SIRT3 SIRT4 SIRT5 SIRT6 SIRT7 SMYD1 SMYD2 SMYD3 SMYD4 SMYD5 SUV39H1 SUV39H2 SUZ12 TMLHE UHRF1 UTY ZNF217 ZNF408
Column: pone.0175390.s006.xlsx-Sheet3-Unnamed_0
Caption: reactivation model, we examined if any of the well-known epigenetic regulators (as listed in **S2 Table**)  Epi-gene list.List of genes involved in epigenetic regulation that were examined in the RNA-seq studies.(XLSX)  Click here for additional data file

Paper: PMC5391200
